Paper: PMC3799455
Source: Rummagene, which extracts columns of genes from supplementary tables. Genes are given as human symbols even where the study used another organism, and not in the table's order.

Column: gkt716.nxml--Gene
Caption: including some that differ from the target sequence by as many as 8 (of 2**4**)  In vivo validated off-targets for ZFNs targeted to VEGFAVEGF-AOPN5SIK3PDE9APTK2BPLXNA4AK8CTXN3LOC550643GBF1HAUS5BC04086ERMP1HEATR8EGLN3MTX2KIF3CDERACDKL3HRASLSCELF4MICAL3SYT9EVLSARDHSLC22A23CHST11CNBD1SBF2BEND4ANGPLT7CHAF1AFBLN2PRDZ
Genes (29): AK8, BEND4, CDKL3, CELF4, CHAF1A, CHST11, CNBD1, CTXN3, DERA, EGLN3, ERMP1, EVL, FBLN2, GBF1, HAUS5, KIF3C, MICAL3, MROH7, MTX2, OPN5, PDE9A, PLAAT1, PLXNA4, PTK2B, SARDH, SBF2, SIK3, SLC22A23, SYT9
